Paper: PMC12901404
Source: Rummagene, which extracts columns of genes from supplementary tables. Genes are given as human symbols even where the study used another organism, and not in the table's order.

Column: Supplementary_file_1.docx-19-Item
Genes (5): ASPN, CTDSP2, FRZB, GDF5, MATN3
